Source: Rummagene, which extracts columns of genes from supplementary tables. Genes are given as human symbols even where the study used another organism, and not in the table's order.

Genes (10): MAML2, BMPR1A, CCND3, SYK, ETV6, PIK3CA, EGFR, ETV4, RUNX1, CBLB
Column: 41598_2019_Article_47405.nxml--Gene
Caption: suppressor genes are frequently affected by the newly discovered indels, a list consisting of **1**  Top ten oncogene and tumour suppressor genes and the number of indels identified in these genesRUNX1SYKCBLBETV4CCND3ETV6MAML2PIK3CABMPR1AEGFR

Genes (78): BCL3, PLAG1, ROS1, SS18, EWSR1, ABL2, FGFR1, RAF1, DDB2, ATF1, FEV, TLX1, AKT2, RET, PIK3CA, BCL11A, CCND1, NCOA4, BCL2, DDIT3, TFG, AKT1, BRAF, ETV6, PIM1, MITF, SMO, CDX2, DEK, JUN, FGFR2, NTRK1, PAX8, PDGFB, KRAS, LMO2, CCND2, USP6, DDX6, MYCN, TPR, NFKB2, ABL1, GOLGA5, KIT, BCL6, CBLC, MYB, CBLB, IRF4, CCND3, MYC, TET2, HMGA2, ETV4, EGFR, ERBB2, CEP43, BCR, MAF, NRAS, HMGA1, ELK4, MPL, MDM2, NUP214, CARD11, MET, CTNNB1, PPARG, REL, GOPC, PTPN11, MAML2, TCL1A, MAFB, FUS, HRAS
Column: 41598_2019_47405_MOESM1_ESM.xlsx-Oncogene-LCK
Caption: end positions of the genes are obtained from GENCODE (version 28 lift37). Supplementary Table **S1**  Supplementary Table S1

Genes (62): FOXP1, CEBPA, MDM4, APC, NUP98, NR4A3, FBXW7, CARS1, BCL11B, MLH1, PTEN, GPC3, TSC1, PML, CBFA2T3, TNFAIP3, BRCA2, SMARCA4, EXT2, SYK, MSH2, CYLD, NOTCH1, NF1, MAP2K4, RUNX1, SUFU, BMPR1A, ARHGEF12, WT1, MEN1, CDH11, IL2, FH, SUZ12, RB1, CHEK2, CREBBP, CDKN2C, TP53, WRN, FLT3, CDH1, TCF3, BRCA1, CDK6, EXT1, NF2, VHL, CREB1, JAK2, STK11, PALB2, ATM, SOCS1, SMARCB1, TSC2, DDX5, BLM, SDHD, IDH1, NPM1
Column: 41598_2019_47405_MOESM1_ESM.xlsx-Tumor_Suppressor_Gene-SDHB
Caption: end positions of the genes are obtained from GENCODE (version 28 lift37). Supplementary Table **S1**  Supplementary Table S1

Paper: PMC6668410
